Paper: PMC2884371
Gene lists read by software from the paper's tables and supplementary files (Rummagene). Names were converted to human gene symbols, whatever the organism studied; row order is not kept.

Column: v1.xml-Table_2-Unnamed_0
Genes (17): CXCR4, IL27, IL3, CCR9, CCL5, CCR10, HAVCR1, GZMM, CCR3, CCR5, CCR2, CCL2, IL22, CCR8, CCR4, ACKR4, CCR6

Column: v1.xml-Table_3-Unnamed_0
Genes (37): VEGFA, ACKR4, CTSG, CCL28, CCR5, CCR8, CXCL11, CCR4, FASLG, CD28, SPI1, TLR2, CCR3, CCL27, CCR7, GZMM, SPP1, CXCL12, IL3, CCR2, HAVCR2, MMP9, CXCR2, ICOSLG, FAS, CXCL10, PDCD1LG2, IL22, CTLA4, CXCR3, XCR1, IL6R, CCL25, CCL20, IL10, IL6, CCR9
